Paper: PMC2894040
Source: Rummagene, which extracts columns of genes from supplementary tables. Genes are given as human symbols even where the study used another organism, and not in the table's order.

Column: 1471-2105-11-295.nxml--Gene
Caption: two genes and green edges indicate possible regulatory roles of JUN and NFKB1. Table **5**  Brief description and comments on some genes (of datset-1) found to be differentially expressed and associated with RhoG from literatureARHGEF3ICAM1IL6JUNNFKB1NISCHPCNAPTGS2RHOF
Genes (9): NFKB1, ARHGEF3, PTGS2, RHOF, ICAM1, JUN, IL6, PCNA, NISCH
